Source: Rummagene, which extracts columns of genes from supplementary tables. Genes are given as human symbols even where the study used another organism, and not in the table's order.

Genes (5): IRF7, STAT1, MX2, JUN, CCL2
Column: pone.0304425.s003.docx-0-Gene_1

Genes (17): RIGI, SOX2, MSX1, MYC, TLR4, MX2, ICAM1, STAT1, RELA, IRF7, CCL2, NANOG, CXCL10, CEBPA, IRF9, ISG15, JUN
Column: pone.0304425.s009.xlsx-S9_Table-S9_Table_Glide_g-score_of_the_top_nine_drugs_among_the_184_drugs_against_the_proposed_17_drug_target_proteins_obtained_by_the_GLIDE_module_of_Schrödinger; pone.0304425.s010.xlsx-S10_Table-S10_Table_Docking_score_of_the_top_nine_drugs_among_the_184_drugs_against_the_proposed_17_drug_target_proteins_obtained_by_the_GLIDE_module_of_Schrödinger

Paper: PMC11257407
